Paper: PMC12422486
Source: Rummagene, which extracts columns of genes from supplementary tables. Genes are given as human symbols even where the study used another organism, and not in the table's order.

Column: pone.0331462.s001.docx-4-Symbol
Genes (33): CD40 IL20RA CXCL9 CXCL6 LIFR CST5 CXCL5 CXCL1 IL6 IL18 S100A12 CCL2 CCL28 LIF CXCL10 CX3CL1 HGF CCL3 CCL19 CD5 CXCL11 CCL8 ADA DNER CCL20 CCL4 CDCP1 FGF19 IL12B CSF1 IL10RB IL7 CCL23

Column: pone.0331462.s001.docx-5-Symbol
Genes (15): CD274 KITLG VEGFA TNF OSM TNFRSF11B SIRT2 CCL13 TNFSF14 TNFSF10 TNFSF12 STAMBP TNFRSF9 TGFA MMP10

Column: pone.0331462.s003.xlsx-results_LMM_allergy-Symbol; pone.0331462.s003.xlsx-allergic_T0_-_allergic_T6M-Symbol; pone.0331462.s003.xlsx-tolerant_T0_-_tolerant_T6M-Symbol; pone.0331462.s003.xlsx-allergic_T0_-_allergic_T12M-Symbol; pone.0331462.s003.xlsx-tolerant_T0_-_tolerant_T12M-Symbol; and 15 more
Genes (49): IL7 CXCL10 IL6 FGF19 OSM TGFA CCL2 ADA CXCL11 SIRT2 CCL20 MMP10 S100A12 TNFSF14 CSF1 LIF CXCL6 IL10RB CCL28 CCL13 CXCL5 TNFSF10 TNF CD5 TNFRSF11B CD274 CD40 TNFRSF9 CCL19 CXCL1 KITLG CDCP1 DNER STAMBP CX3CL1 CXCL8 CCL3 CXCL9 CCL23 LIFR HGF CST5 TNFSF12 IL12B IL18 CCL8 VEGFA IL20RA CCL4
